Paper: PMC5888331
Source: Rummagene, which extracts columns of genes from supplementary tables. Genes are given as human symbols even where the study used another organism, and not in the table's order.

Column: sfx143.nxml--Gene
Caption: potential sites of mutation responsible for monogenic forms of FSGS or SRNS [7] (Table **1**)  Genes mutated in SRNS/FSGSSlight diaphragm proteinsNPHS1NPHS2CD2APCRB2PLCE1TRPC6Cytoskeleton structural and regulatory proteinsACTN4MYO1EMYH9INF2ANLNARHGDIAARHGAP24KANK 1KANK 2KANK 4Adhesion proteinsITGA3ITGB4LAMB2Glomerular basement membrane proteinsCOL4A3COL4A4COL4A5LAMA 5Nuclear transcription factorsLMX1BWT1SMARCAL1NXF5Nuclear pore complex proteinsNUP93NUP205XPO5NUP107Coenzyme Q10 biosynthesisADCK4COQ2COQ6PDSS2OtherMTTL1SCARB2CUBNDGKEPTROPMM2WDR73ALG1
Genes (36): WT1 SCARB2 COL4A4 ACTN4 DGKE COQ8B NUP205 INF2 NUP107 XPO5 COL4A5 MYH9 ARHGAP24 CRB2 TRPC6 COQ2 PDSS2 COL4A3 ITGA3 WDR73 SMARCAL1 CUBN PMM2 ITGB4 PLCE1 MYO1E ALG1 NPHS2 ANLN COQ6 NUP93 CD2AP LMX1B LAMB2 NPHS1 ARHGDIA
